Source: Rummagene, which extracts columns of genes from supplementary tables. Genes are given as human symbols even where the study used another organism, and not in the table's order.

Genes (10): ABAT GAD1 GAD2 GLS GLUL SLC1A2 SLC1A3 SLC38A1 SLC6A1 SLC6A11
Column: 12974_2026_4023_MOESM2_ESM.xlsx-S2-Supplementary_Table_2_Proteomics_data_for_glutamate-GABA_machinery_proteins_in_microglia_astrocytes_and_neurons

Genes (9): ABAT GAD1 GAD2 GLS GLUL SLC1A2 SLC1A3 SLC38A1 SLC6A1
Column: 12974_2026_4023_MOESM2_ESM.xlsx-S3-Supplementary_Table_3_Fold_enrichment_of_microglial_glutamate-GABA_machinery_gene_expression_near_glutamatergic_versus_GABAergic_neurons

Paper: PMC13791663
